Source: Rummagene, which extracts columns of genes from supplementary tables. Genes are given as human symbols even where the study used another organism, and not in the table's order.

Genes (1116): ETV4, FBXL15, PSMD6, IRX1, IZUMO3, SLC35D1, NFKB2, TANC2, TSC22D1, TBKBP1, TINAG, GADD45A, RPL10L, STK17B, HCN3, DMTF1, RNF144A, PCSK5, EPB41L3, PARD3, RNASEH2B, ELOVL6, SNTN, NSUN6, IRX4, RIC8B, SYT4, PGM1, NTF3, SGCZ, ETNPPL, RPL14, MPDZ, DSC2, PPHLN1, MYF5, ADCY2, AGTR1, CEP85L, KLF10, KLF9, ADGRL2, SLC45A1, MEF2C, CAMLG, ASB16, LGSN, PRIM2, TRPS1, PRTFDC1, ONECUT1, NALF1, OSBP, ADNP, ROR1, RAVER2, PON1, NXPH1, NPNT, GLRB, TYRP1, FBXO33, NTM, DCHS2, RGMB, SLC35B3, TMEM260, FOCAD, EFTUD2, FAM171B, ETAA1, EIF2D, MYO16, NEUROD1, AP5M1, LGALS3, RETREG1, FNBP4, NSF, UTP20, TUBG1, TMEM182, RSPO2, DMRTA1, PCDHB10, PLEKHG7, ANXA1, TBC1D5, SLC30A10, PHKG2, PDZRN4, FN1, SMYD2, MEGF11, SLC24A2, TMEM200C, HMGA2, PTER, PIP4K2A, SRCAP, SKIDA1, FAM184A, TBC1D4, NUDT12, CNTLN, ZFYVE16, PPP1R36, VRK1, DLX4, BMPER, MYSM1, PRDM14, CHPT1, SH3GL2, CR1, TIMM9, METTL14, FKBP1C, WBP1L, SAYSD1, CLK1, MAPK9, PELI2, ZNF573, DUT, MCUB, STAT5A, BNC2, ABRA, DIRAS3, PRRC2A, LY75-CD302, TMEM167A, H2AZ1, PHB1, KPNA5, GALNT7, TUSC3, ZFPM2, PLEKHG6, IL1RAP, MUC15, ELP4, IARS2, LAPTM4A, RUSC1, TENM3, CLVS2, AOC2, NUP160, PRRG4, TRAF5, MYO1B, SPAG6, CCRL2, GUCY1B1, GNPDA2, C2orf66, G6PC1, HPS6, STYK1, PID1, SOX1, FIBIN, LASP1, GEMIN5, KLHL1, GOLPH3, GON4L, PTHLH, ATP8B4, CKAP5, NRG1, PAPSS1, DLK1, ANP32E, ST6GALNAC5, HSD17B12, FOXF1, TMPO, HDAC5, SAR1B, SYT11, MFAP5, FOXG1, HABP2, NT5C3B, HMSD, LAMP5, FRMD4A, PARVA, ROM1, GALNT5, AKAP3, ZC3H15, PDCD4, BHLHE22, NR5A1, CYP2J2, NMT2, AFG3L2, PRICKLE2, TLE1, ADAMTS9, ZNF217, FPGT, TKT, PITRM1, SEMA6D, SUSD4, SFRP2, SOST, FGF7, GBA1, KLF7, FSIP2, TRIM64C, NUP210L, STRN, PHOSPHO1, HMGXB4, HTR3E, PSMC3IP, SMIM23, SPATS2L, GHDC, NUDT4, HAPLN1, GSDMC, CDH6, CAMK1D, DCBLD1, LEF1, ANXA13, KLHL10, WASHC3, ZNF804B, ZCCHC9, TSSK4, GPHN, CYP2U1, CTNND1, DHRS9, ATP5MF-PTCD1, GPR6, RAB20, PABPC4L, SMARCE1, OR4B1, SAMD9, NEUROD2, DUSP10, MPP4, ADAMTSL1, MCTP2, ZBTB20, MDGA2, NEBL, GREM1, SLC5A8, RIMS1, PIP4K2B, IL17B, CSMD1, USP44, LRFN5, BTRC, PITX2, FABP7, ENAH, MLLT10, PRP4K, ADAM11, RAB12, SKAP1, SEMA3E, NUP93, GALC, NAA30, NEURL1, TBX20, MATN3, ARHGAP21, HAPLN3, MLLT11, ZZZ3, HACE1, SAXO1, EPHA5, FRK, CNNM1, VGLL2, TIFA, RRP15, ZNF766, PHTF2, TTC32, TTLL7, SKOR2, CBLB, AKR1E2, MAGI2, ZNRF4, STX5, CCR5, UQCC2, PRDM1, MAPK6, BBS9, DPCD, NEUROG2, ALG10, TRIQK, KCNA1, ZMAT4, PCLO, UST, C4BPB, TM2D1, RAB5C, COL10A1, LRTM1, BHLHE41, CDAN1, EYS, CRYGB, APOC1, GNAT3, EIF3E, TBC1D32, SSBP2, PATJ, WNT5A, PGLYRP3, BOLL, MARCHF11, SHF, PRCP, NEDD4, REEP3, CCDC66, DLGAP1, KRT81, OTX2, ZFHX4, NUS1, DEPDC1, TAPT1, MND1, EBF2, ATP13A3, ZHX1, HDDC2, HOXB7, HAS2, SERBP1, THEMIS, RD3, ARRDC4, STAB2, SRGAP2, WNK4, CROT, FAR1, MMAA, UGT2A2, ITGB3BP, GRB7, SLC68A1, MLLT3, MSC, ARHGAP18, VRK2, NFIA, ZNF783, PRTG, VSX2, SEMA3D, NFKB1, COBL, METTL15, TRIM7, ARHGAP5, C6orf58, PCDHA4, MYRIP, RNF130, FEZF2, OR52B4, MSX1, NDUFA12, NPSR1, LRP1B, COA3, ARPP19, FADS3, GNAI1, CDH18, BAALC, ABCB8, AHNAK, MARS2, ERI3, LRP12, TECRL, DCBLD2, NPM1, TNP1, GLRA1, VAV3, OTUD1, CACNA1E, NKX6-1, ARFGAP2, ITGB6, THOC7, GATB, P2RX3, BCL11A, KCNA4, OR10H2, ASF1A, SLC43A3, ACOT6, DBF4B, RFX6, EPC1, SLC60A1, CKMT2, CER1, CETN3, CEP44, DYNC1I1, ADAMTS18, CUL3, RABGGTA, XPNPEP1, SORCS3, BCL11B, PAX6, RDH14, ZHX2, ST8SIA4, PRPF18, MIA3, SLC4A3, SMC5, ABHD3, GSTO1, MAP3K8, TMEFF2, LZTS2, NKIRAS2, ARL14EP, MYBPC1, PLXNA2, FAM3D, CTNNB1, ACER2, DPP10, OTOF, ZNF615, HIRIP3, MYCN, B3GAT3, SORCS1, MED19, EPN3, VASH1, MIMS1, CCDC110, KCTD18, ATP11B, PPP1R10, ANO4, GFAP, ENTPD3, DCN, NXPH2, FOXC2, KRT35, LRATD2, SLC17A4, PARP11, DGKB, CEP290, PDSS1, ARHGEF3, ZRANB2, SNCAIP, EPHA7, B3GAT2, AK5, TRIB1, LRRN3, KLF6, ANGPT1, CNIH1, PDE4B, PWWP2A, PHF3, ADGRF5, TMUB2, METTL21C, DERA, GNB5, VPS39, SATB2, TIGAR, FBLN5, ZSWIM2, GPR158, DPYS, RASA1, CNNM2, PSIP1, DCSTAMP, ZNF503, COL25A1, KANK4, HOXB4, LMNTD1, ISCA1, EPHA3, HOXC6, PDIA3, CTSO, CYP19A1, HLX, VCAN, MAX, NDUFS3, BMPR2, SCYL3, CENPW, DUSP3, DENND4B, TSPAN9, HGF, WDR26, RYR3, RPS23, CD36, DMAC1, DNAH5, FANCC, BSCL2, FAM110A, RPL34, USP32, GNG12, NKAIN2, CDHR3, SYT7, STXBP6, MSRB2, ELFN2, CCND2, CASD1, RARA, ANGPTL3, INSL5, RAPGEF1, C1orf87, SLC12A2, SEMA3C, MEIS2, ATOX1, FOXA2, INO80E, PCDHGA10, EIF3M, PAX2, COL17A1, NT5C2, DNAAF4, DLX6, ALG6, GNB3, C1R, RASGRF2, DKK2, HS3ST5, ROBO1, PDZD7, CRPPA, DKKL1, RPL29, TYW5, SLC3A2, NABP1, GRIA2, EMCN, NBAS, SNTB1, RPL27, PCDHGA8, ANO5, EDIL3, MADD, FBXO30, PLN, C12orf57, MEOX1, DNAJC7, SKOR1, HSPA1A, FAM241A, PIM1, ELAPOR2, KDM8, PCDHB15, ARSI, TBCK, VWA7, ECHDC1, LRRC55, RRM1, GK2, IFFO1, CERKL, CXXC4, PRMT6, PLXDC2, STX1B, GALNT17, RUNX2, FIGN, SPATA32, ARGLU1, POMT1, TDRD15, WASHC5, ARRDC3, BBX, HPSE2, COL6A6, NAPG, CHAC1, SLC39A8, GRM3, SPRED1, SAXO4, RAB27B, KAT7, SMLR1, ZYX, CDH9, MYO3A, CEP162, MPPED2, FLRT2, KIAA1217, LHX8, IRF2BPL, ULK4, SEMA4G, G6PC3, BTG1, CENPC, PHIP, CELF4, PCDH15, SLIT2, CHD1, PLIN2, DPH6, NOVA1, PTGES3L-AARSD1, PLCL1, CDCP2, TMTC2, PTPRB, DSCAM, GRIA1, PRKD1, PIGB, TPK1, KMT2E, STAC, NCOA7, HECW2, CCNG1, TRPM6, RCN1, SNX19, ADGRL4, ATP5MC1, DNAJC1, LMO3, ISX, EFNA5, ABCF1, ARHGAP12, SCRG1, RSPO3, RASGRP3, MTRES1, SOX6, GBX2, NDUFV2, COL9A1, ZNF12, TPP2, HDC, UBE2U, CDS1, FANCF, IGF1, DTX4, WT1, RFPL4B, HNRNPH1, LZTS1, APBB1IP, TMCC3, NMBR, SPATA31D1, VSNL1, NMUR2, RIT1, LYPLAL1, CFLAR, USP50, HAND1, LBR, LOX, MYO5A, RORA, HSPB9, FBXO32, GAPDH, COL14A1, FAM174A, SUGCT, GYPC, TMEM60, LGR4, JAG1, KCTD3, BMP4, QTMAN, ANKS1B, LBX1, AIMP1, GRIN2A, HHAT, POU3F2, KCNQ5, TMEM237, TDG, S100A14, TRDN, AKAP6, GCH1, SRI, SIX3, CFB, GRHL2, GSTCD, CAPZA2, EGF, IMMP1L, PRSS8, MAP6D1, TDRD10, ARL1, MAN1A1, KCNK2, MLX, ETV7, SETBP1, DNAJC6, TOB1, FBXL7, DRAM1, HMGCLL1, KCNJ15, ZNF629, HIVEP2, AGBL2, EPHA4, AFF1, RAB11FIP2, TUBGCP4, ADGRB3, DMXL2, LIN7C, TGS1, NR4A2, MUC1, PNMT, ADGRV1, PCDHB14, FCAMR, MTUS2, DUSP19, PAPPA, RSL24D1, SLC25A15, LARGE1, SLC30A8, NME1-NME2, PRMT8, BPI, FMO2, RPS6, ANKRD44, NUP35, ACTR6, LHX1, ITGA2B, IGSF11, ATAD2B, TLE4, HPS1, ADGRL3, AP4E1, ZBTB14, THOC1, HSD3B7, LDLRAD4, CNTF, ARAP2, ARL3, CRIM1, PODXL, MPEG1, CRTAC1, SLC10A2, COL6A3, KDM4C, KCNV2, BANK1, EEA1, ACOT12, CAMK1G, NCAM2, RNF175, TLX1, MIXL1, MAPKAPK2, DCAF13, TMCO5A, PTF1A, HADH, PWP1, MAP3K7, AP4S1, FOXB1, BMI1, C1QL1, PDK2, SLC24A5, PEX2, SCGB1A1, HINT3, ZNF507, APLNR, SLC17A6, MARCKS, SEMA3A, CYRIA, MRPL9, TGIF1, FHIT, GJC1, RNF25, MTCL1, HAUS6, TACSTD2, KRT6B, PDGFC, MRPL16, PCGF6, KRT38, ZIC1, HSF2, CHD9, BDNF, DISP1, NXPH3, MTERF2, KLF2, MEOX2, PLEKHM1, CDCA2, PGC, POLL, CCND3, ENPP2, MAB21L2, JUP, GM2A, BTN3A2, TACR3, CHST11, MYL12B, NQO1, APAF1, MX1, CYLC2, PCDH9, CKAP4, TET2, ENTREP2, SLC41A2, KIF21A, TOMM20L, ABCB4, PLCD3, TSHZ2, PCDHA10, ASTN2, SEMA6B, ALX4, PYGO1, MTA2, ERG, COLQ, HDAC2, CADM2, DAAM1, UNC13C, MYH6, ACLY, FOXP4, DHX8, OR9Q1, OXR1, SYT14, CDC6, PAQR6, FOSB, SGIP1, ZBTB9, OSTC, SEC31B, HEXIM2, SYNPR, GASK1B, ARHGAP1, LMBRD1, PSAPL1, MDFI, RAP1GAP, KAT2A, ZWINT, DAOA, DPY19L1, STAT3, WNT8B, RAPGEF2, RORB, RND2, RAD23B, BBOX1, BDH2, VNN1, GRAMD2B, SHC4, OR6B1, APOB, HIBCH, PREB, CACNA2D1, TMEM179B, USP8, MOB4, GAD2, DACH1, FSTL5, BRCA1, DDHD1, GLDN, NEGR1, CDK5RAP3, NR2F2, ID1, DAB1, LRRC4C, ARHGEF16, VARS2, LMO4, GDF11, PTPRD, IKBKE, TFEC, PHC1, KHDRBS2, TDRD6, VGLL3, EML3, TMEM161B, PTPRM, AGR3, RNF139, KRT31, ATXN7L3, BZW1, MCM9, RFX4, PREP, PGAP1, SUPT3H, PCDHGA9, FBXW4, CADPS, SULT1C3, HEY2, GPC6, EFNB2, GBE1, SELENOH, TRIM8, DNAH7, ROS1, APPL2, PAQR3, PCDHGA11, JUN, TAF2, ODF1, TAF4B, PROX1, SDC1, ITGAL, PPIP5K1, PTPRQ, EMC2, RAB3GAP2, EFCAB3, MAPKAP1, CD34, TUBB6, TMEM74, CCNH, ESRRG, FOXD3, ERCC6L2, FBN1, USP42, OR2S2, GORAB, NOX3, LEPROT, GNRH1, SRR, CAVIN2, USH2A, ATG10, PMCH, RIMS2, PTPRG, TCF21, NFIB, LRRTM1, GOPC, CACHD1, RRM2B, DHFR, SQOR, KCNJ2, C16orf54, HIGD1B, SQLE, GFRA1, LINGO1, LMNB1, KDM2B, JCAD, DNAJC24, MTSS1, POU2AF1, NT5C1B-RDH14, CNTNAP1, CSMD3, CHAC2, INA, SLC35F1, GAP43, TMEM106A, ZNF385C, CABYR, ITGAV, ETV1, APOL1, OSR1, LAMA4, COMTD1, FKBP9, SNX11, SNAP91, NFE2L3, CCR10, VAMP1, CRACR2A, NFYA, ADAMTS16, PCDH17, RNF146, ADAMTS3, KCNS3, IRS2, CHST9, EXT1, C8B, SLC39A10, PKD2, APCDD1, GRSF1, CCPG1, PPFIA4, PRELID3A, SKIC2, CYP7B1
Column: NIHMS951957-supplement-2.xls-NakedMoleRat-Gene1

Genes (963): SAXO1, NMUR2, SPOP, CDCA3, TUBB6, HAS2, LBX1, PCGF6, TREML1, COX7C, MBTD1, ITGB3BP, MYL11, KTN1, IRF2BPL, FAM114A2, BTD, CNOT8, CACNB2, PATL1, BNIP2, HPSE2, HDAC2, WFIKKN2, SLC39A8, COL19A1, ANKRD44, DACH1, SEC24B, TEAD2, EZH1, CTHRC1, SRP9, EIF3H, FBN2, CLCN1, CCR2, MPPED2, CYP4F12, EEF1G, CPSF4, DNAJC1, LRP2, RSBN1L, ZNF614, CAMK1G, ETV4, BMPER, OTUD1, MARCHF10, MARS2, PIGB, ULK4, MEF2C, MINDY3, TMCO5A, LAMA1, PYGO1, GLRA1, NPSR1, PIGK, CSTPP1, MYDGF, GMNC, TEX29, USP8, AFAP1, A2ML1, FNBP4, ABCB4, FAM184A, LIN52, PLEKHH3, WNT3, EEA1, CRYGA, VGLL2, ASH1L, ESRRG, TMEM263, DPCD, IRS2, NDUFA12, DDX1, NR2C1, TGM2, SLC36A3, CCDC3, PLEKHO1, KIF18B, COLEC12, OSTC, SNTN, CETN3, IKZF3, ABI1, NEDD1, TMUB2, PPP2R1A, THBS3, RBM20, DNAH7, CCDC66, SEC24D, SAXO4, AARD, CCND2, ZNF462, SPIC, RSPO3, NCR2, SMPDL3A, TAPBPL, DNAAF4, CAPN8, TJP1, BZW1, DACT1, LRP12, ZNF804A, RUFY1, TNS1, DENND4C, DCDC1, HEXIM1, ELOVL6, SERPINB10, LIN9, PRTFDC1, PTPRM, NUBPL, ACTR3, DCP1A, ATG9B, SYT14, CENPF, FREM1, ZNF621, PLXNA2, SKAP1, DLX5, ITPR3, NCOA2, R3HCC1L, TET2, FSHB, CRTC2, SH3GL2, KDM4C, RFTN2, AKAP19, EDIL3, OTX2, FOXP4, DIRAS3, ATXN7L3, ZEB1, CAVIN1, SLK, OSTF1, TMEM167A, ZGRF1, GRIN3A, MFNG, TMEM200A, SAFB2, CALCOCO2, VAPA, SEMA3C, NEGR1, TTLL4, PGAP1, ENKUR, GAS2L3, TMEM200C, CDC5L, RBM12B, CDNF, SSTR4, WT1, NFIB, WNK4, MYO1B, SQLE, KCNA5, FABP6, CLK1, MYBPC3, SNX11, NDUFB3, BMP4, CTSE, EIF3E, FAM171A1, GABRG1, CCR5, EFCAB10, FZD2, VIT, G6PC3, RTN2, SRCAP, AZIN1, GABPB1, ITGAV, PAH, CKMT1A, TMEM223, CD9, LAMA3, MOB1B, OR2F1, PCDHB14, TCIM, MTCL1, ATRNL1, SNX19, SLC24A2, HNRNPUL2, PCDHGB6, GALNTL6, MET, FIG4, RPL27, IL12RB2, BRCA1, CR2, SLC12A1, SGMS2, AOX1, AGMO, ISX, BAG6, CDH2, VLDLR, TCF7L2, GAPDH, C11orf58, EFNB2, TYW5, DCAKD, CADM2, RASSF8, HEY2, ABTB3, CROT, ASCL1, KCNH4, ZNF777, DTX4, ARPP19, SYT11, MED13, TBX20, WDR35, MIMS1, ONECUT1, MREG, DEPDC4, RIMS2, TLR5, SDC1, SELENOH, ZNF217, KAZALD1, ITGA4, PKIB, MAGI2, FGF18, SMC6, PLA2G7, FBXL7, DPY19L1, MAP1A, PTPRG, MPP4, TAF8, ENPP2, MYL12A, HERPUD2, ADAMTSL1, DHX58, FAM162B, SYT10, DNAH14, DNAJC6, PRICKLE1, LEPR, ERC2, SAP30L, MPDZ, CEP85L, KLHL42, ADGRF1, KCTD18, SRGAP2, MCM9, ST3GAL6, OMA1, C1orf116, SEMA6D, CENPW, BTRC, FBRS, ACTR6, PRICKLE2, SYCE1L, ZNF706, MTARC1, STX3, PPP3CA, TTBK2, ZEB2, CAMKMT, HSPB9, ARMC1, SLC5A7, MAP2K5, NT5DC3, SHPRH, TBC1D2B, CDKN3, KCNS3, PEX2, SLC35F1, ANGPT4, TBC1D31, HHIPL2, NDUFA7, SGIP1, KAT8, PRMT8, CDCA2, AARSD1, HSD3B7, CENPE, IRX1, FNIP2, USP50, DUOX1, NT5C2, WASHC3, CALCRL, CIB4, SYNGAP1, LRRC7, SYCP3, SLC39A10, ARHGAP5, L3MBTL4, CD46, GABRG2, ADGRB3, ABCG2, KANK4, PRDM1, PPA2, BBOX1, KHDC1, RFX7, MAMDC2, COPS8, ETNPPL, TM2D1, MSRB3, FHIT, IMMP1L, EPS15L1, CYRIA, COPZ2, ROR1, SOSTDC1, PRTG, STEAP4, NPVF, WLS, PCLO, DMAC1, PARP11, DAP3, TMPRSS2, TAC4, OTOGL, QRSL1, DUSP10, ZDHHC22, DCLK2, CENPC, ELP4, LSM2, ACTR1A, AIDA, LZTS2, RFX4, PRSS36, TFAP2A, SEMA3D, CLIC5, PLN, STX1B, VCAN, GTF3C3, ZNF652, ATG13, ENTPD3, PRLHR, GJA1, MAGI1, SIPA1L3, ANKS1B, ACAN, H2BC1, MR1, MYSM1, DCSTAMP, OR2V2, LEF1, ABCB1, KRT222, KHDRBS2, CXXC4, RIMKLB, PAX2, TEAD4, RPS6KC1, FOLH1, DOCK10, WNT8B, PARL, COPS2, ATN1, PCDHB16, SPAG9, KIFAP3, STAT5B, PPP1R9A, PSD, WNT5A, DAB1, ROM1, CHD1, LAPTM4A, THEMIS, FEZF2, ZDHHC5, EMC2, TDO2, AP4E1, LRIT3, LARGE1, FRMD4A, FAM241A, PIEZO2, DLGAP1, DCBLD1, TGIF1, ZNF827, PDLIM3, NCOA7, ATXN7, PAK5, HLX, AUTS2, UBE2U, ENTREP3, LHFPL3, NOP58, NBR1, SERBP1, GDF7, ZIC1, GLRB, USH2A, BNC2, CADPS, ELAPOR2, MLIP, SFRP2, ATG10, RASGEF1C, SLC25A13, TOX3, HIGD1B, SEC24A, EIF1B, DYRK3, KCNH1, MLLT3, RERGL, ADAMTS9, MARCHF3, COL6A5, AP5M1, GFPT2, MIER1, BDNF, GASK1B, ANO3, PLA2R1, MEOX1, ZNF474, TENT4A, MT1X, THNSL1, ARGLU1, CYTL1, DUT, SPIRE1, GAD2, JADE2, DUSP7, BTG1, AGAP1, NMT1, DNER, RUFY3, C1orf56, GPD2, ELF1, NMRK1, LRP4, PTGES3L-AARSD1, RFX6, TMEM161B, TBX18, MRPL13, SGCZ, MSRB2, COCH, SATB2, FADS2, KPNB1, HOXB1, ADGRG6, SMAD2, RASGRF2, BTG4, MYO3A, INTS12, BCL2L10, SNRPD1, DKK2, C1orf87, EBF2, RCN1, UTP25, ALG6, TMEM260, SEMA3A, MYO5C, MEIS1, PTPRR, GPATCH8, LAMA2, HSPA2, PIP4K2A, CTNNB1, ARL1, OSR1, FKBP1C, RSPO2, PKLR, SOCS4, TGFB2, TMEM243, ZBTB14, ARL3, TMEM44, APBB1IP, GAPVD1, RPL23, KLHL10, NELL1, SLC30A10, SKIDA1, RND2, MDGA2, ODF1, CD82, ANTXR2, CACHD1, INA, METAP2, FGF7, STAT3, SEMA3E, PDE4B, ARID1B, SMAP1, TMEFF2, TRAF5, RPS23, PLXDC1, BANK1, ITPRIP, PLRG1, BMI1, CACNA2D1, PTPRJ, ARHGEF38, ZDHHC21, ARHGEF3, CYTH3, SOX2, CNP, GLYAT, HEPACAM2, UBR5, ROS1, USP1, RIT1, FBN1, USP48, RAB11A, MOBP, GRM3, ANGPT1, TCF4, DCLK3, SPAG6, NFIA, ATG4C, KIAA0408, LSAMP, HAPLN1, TLE1, ALS2, OGFRL1, GPATCH2, KRT6C, SLC15A5, PLIN2, TMEM74, CA4, HACD4, GRIA1, OXR1, MRM1, SYNPR, NTM, ANKRD34B, SARNP, DNAJC24, MYH9, DRAM1, SPATA17, LGR4, DPYS, BMP5, DMXL2, MAL2, FGF8, MYCN, ABRA, BCAS1, DAOA, IGF1, ZFPM2, KLF6, ERG, TMEM183A, DDIT4L, CNNM2, EPHA5, VGLL3, NUP160, TDRKH, PITX2, FER1L6, TRDN, TNFRSF11B, INO80, RAB3GAP2, KLHL38, NR2F2, POLL, ACOT12, ABCF1, MTHFSD, SEPTIN1, ARID4A, FSIP2, TUT7, ABI3, LRMDA, DHFR, RSL24D1, PROX1, GANAB, MARCHF11, UNC13C, NT5C1B, VSNL1, AOC3, H4C8, BOLL, ACLY, KRT36, NPNT, WASHC5, CNTLN, FBXW7, KIF18A, RETREG3, ACOT4, DUSP3, DEPTOR, NTMT2, ITGB1, PTCH1, BBX, CDK12, RTL1, KRT7, MYO10, SLC17A6, PAPSS1, KCTD3, GRIA2, ACER2, PLCL1, HOXB8, IMMP2L, SUFU, HTR3C, MYH7, FTCDNL1, UTP20, NTNG1, PUM2, YTHDF3, SLC25A32, HS3ST5, MLLT10, TSPYL4, PRDM16, OR5AK2, TRIP11, SLC35F4, FAM171B, KLHL8, QPRT, ZSWIM2, ZZZ3, RPS27, BECN1, HECW2, HGF, NAA11, IRX2, LAMB3, PFKFB2, PLCL2, RD3, RORB, SERINC1, SSBP2, CRPPA, PTPRK, TSHZ3, KRT32, DHX8, IRF8, TRMT11, WRN, GRB14, RNF40, NUS1, ALG10B, GBF1, ITGA3, KCTD1, TPD52L1, PDZD2, MICAL2, SCGB1A1, GFRA2, PDZD7, MYBPC1, APOE, FGD2, FANCF, KCNJ15, KCNK5, NGFR, LDB2, TYRP1, DYRK4, MED30, GNAI1, TTC32, CSNK1A1, TAF2, PRPF18, PSAT1, GLDN, HM13, ASF1A, MTPAP, LYPLAL1, PAX6, SPATS2L, KIAA1217, XKR4, DCHS2, SPATA31D1, AHNAK, RERE, TRIM32, TIGIT, NT5DC1, HADH, NFAT5, NR6A1, NUAK1, XRCC4, ZNF768, DSCC1, TCEANC2, ARRDC3, COL25A1, LRRC55, RCOR3, ASIC5, SFXN2, SAMD4A, TRIM8, AK4, SRPK2, RIPPLY2, STIM1, SERP2, CDC6, HDDC2, SH3PXD2A, CLVS2, MAN1A1, CYP2U1, CRHR1, HOXB5, ARHGAP21, HAND2, NUP37, ASRGL1, NUDT4, COA3, RAB12, RRAS2, LIN7C, EFCAB7, NEDD4, MARK1, MEIS2, PCP4, BBS9, JUN, PRG3, HIC1, DSC1, PHTF2, SF3B1, ATP6V1C1, TLX3, LMBRD1, ANXA1, EIF3M, SFR1, PPP1R10, SATB1, TPP2, RASSF5, CKMT2, COL4A2, GOPC, ADAM22, SLC44A5, TAF6L, LDLRAD4, DHRS1, AFG3L2, POLR3B, MDFIC, ALDH1L2, KCTD9, EYA4, IARS2, PTF1A, PGAP3, LRATD2, ZNF608, TRIM2, AP1AR, EPRS1, CNTNAP4, TP53BP1, ZNF385C, FMNL1, MPEG1, INSL5, POU5F1B, GXYLT1, PDGFC, GLT8D2, GOT1, ARL14EP, NALF1, PATJ, CDK18, MTBP, FGGY, FNTB, NT5C3A, GPR158, RDH14, ATP8B4, FRS3, SPPL2A, FMN1, PGM1, AK5, RPL34, RBMS1, FBXW4, SETBP1, EPB41L3, CTNND1, CNTNAP1, WIPF2, IFI44, SCD, MALRD1, NCALD, PLXNA4, SLC7A1, EGF, LDB1, COL1A2, ATG5, NOVA1, PRRC2B, YBX3, SOST, PNPLA1, CEP192, ECI2, CYRIB, TRPA1, CCPG1, MANBA, LYZL2, BCAS4, MLX, CREB1, DBF4B, COMMD3, DROSHA, HIF1AN, API5, ADAM11, ASB16, HDAC5, ADGRV1, ZC3H15
Column: NIHMS951957-supplement-2.xls-NakedMoleRat-Gene2

Genes (838): GPATCH2L, ZFP64, STOX2, DAOA, CTAGE15, C17orf78, MINDY3, AQP4, TUBGCP3, DYTN, TFAP2D, KCNG2, FNBP4, CCL2, CDH26, COG6, EIF4E, IRX5, SP3, OR56A3, KLF7, SLC17A4, KRT80, SIRAL2, VSX2, ADAMTS15, EPN2, PRELID2, EPHA1, PLXNC1, CLRN1, KHDC1, FIGNL1, ASTN1, NPAS3, ITGA8, CCDC182, BPNT2, RTN4, CACNA2D4, SH3RF1, LYPD6B, CSF1R, GUCY1B1, SORCS3, DCT, OR13F1, IGDCC4, CYRIA, ZNG1B, KIF5B, MYH2, SH2D4A, ANAPC10, SLC8A3, CCNO, SFTPB, CRACR2A, CSF3R, DIP2A, METTL4, XPNPEP1, ECT2L, LRRC4, UGT8, GK2, EMC7, SPRY2, PER1, GLI2, POFUT3, NCAM1, PLPP5, RAB33B, PIK3C3, ISY1, FOXP1, H2AC1, ESM1, KRT6B, GNG4, CUX2, TSEN2, TIMD4, SEMA4G, OBI1, CDK13, SEMA6D, POMZP3, TBC1D5, AKAP10, EPHA4, STAC, FRG1, ID4, HSPB8, KCNH8, UBXN4, EFNA5, LRRC53, MAB21L2, RAP2A, IGF1R, EN1, ST3GAL4, ABITRAM, RNF139, ARHGAP23, ZFAND3, LAMP1, DSC1, TRAF5, POU3F1, ESRRB, TSPYL6, OXGR1, LRRTM4, PXDN, SHISA3, EEF2KMT, PLEKHH3, TSHZ1, IRX6, GAS7, ZNF507, B3GAT1, KLF4, PCMTD1, NRG1, GALNT14, MAF, MGMT, HELZ, PWP2, PLET1, MKX, TAX1BP1, INO80E, OR52K1, SLC7A11, PRKAR1A, PCDH20, NRXN3, INHBA, NGB, CELF4, ISX, STX8, TERF2IP, GSG1, DCC, ESRRG, TEX15, SYT16, PDCD6IP, TMEM39B, C1orf115, ADCY5, HOXA11, MAP3K20, PCDH17, ADARB2, HMX3, BHLHE22, GJA3, GAS6, STYK1, ACTR3, SLC7A1, KRT82, ANKK1, JUN, PPP2R3A, ANO2, POLR2D, TBL1XR1, RCVRN, TCFL5, AXIN2, EMP1, RAPGEF2, PRLH, CDCA7, LYZL1, PLXNA1, TFEC, GLRX3, FEZ1, ADGRG6, TENM2, CITED2, RPA3, UGT2B4, CTCFL, OTX2, LYZL2, KCTD8, TTLL12, ULK2, SNX19, RARB, ZC3H12C, OTOA, KAZN, NTM, GPC6, TRABD2B, C1QL3, BCL9, TRIM42, JDP2, KLHDC4, ADAT1, MALRD1, RNF207, RAB12, VAMP3, RTF2, TM2D3, AKAP3, TMEM167A, ADGRL2, SKOR2, ADGRL4, ODF2, TXNRD3, KRT33A, NCOA2, CCDC136, LMLN, CBLN4, PPM1H, SPRR4, C8B, BNC2, SGK2, MSH6, PERP, GALNT11, INHBB, MAML3, FAM170A, ZRANB2, PKIA, NCKAP5, RIMS1, CLVS1, NEB, HOOK1, CACNG5, KARS1, ATP8A2, PCDHGA4, RAE1, AP2B1, ALDH3A1, NOS1, MCM6, NUDT12, MFSD11, DUSP14, DHRS13, CNTN6, GJB3, EEF1AKMT1, LZTS1, TPD52L2, ST8SIA2, BCL2L14, HS3ST4, PKN2, SOX5, PDE7A, SGO1, ANKLE2, TERF1, SP9, LINGO1, LGSN, SLC29A3, PTER, GJB5, GCFC2, DUSP10, ZNF608, TOM1L1, SOX1, ABCC3, PSME4, SETBP1, RNF157, SACS, OR52M1, ST18, GBX2, EBF3, OXR1, PAPOLG, MON1B, VRK2, SERPINC1, MISP, OR6B1, HCRTR2, GALC, EBNA1BP2, CCSER2, INSIG2, RPRD1A, SVIL, DLG1, CNTNAP4, CDH24, SSBP3, CNTNAP2, USP24, GGACT, ZFYVE21, SLC25A52, DAB1, CRYGC, SEMA3E, SLC16A6, ARL6, TLE4, RAB18, ASIC2, NXPE2, DCTD, TRPS1, AASS, TSHZ2, SGCD, MARCHF4, CLIC4, PRKD1, ZNF12, SPACA7, DNAH9, FAM234B, CYP7B1, FBXL4, RAB27B, ITGA1, WNT5B, FLRT2, ZNF536, KHDRBS3, NEIL3, STX16, PFKP, FOXG1, NMBR, FLRT3, CAMTA1, SLC10A2, OR51M1, ZNF703, PIP4P2, MKI67, ROPN1L, NFATC1, SEL1L, SAMTOR, PBX1, TTLL7, THSD7B, SNRNP48, TGFBR1, FER1L6, KNCN, ATRNL1, ACTC1, TMEM273, ST8SIA6, YTHDF3, KRT75, CADM1, MITF, LYPD1, C11orf87, BMPER, PPARGC1A, ADO, RND3, GFRAL, LYPLAL1, ZNF462, DPF3, GPR156, TKTL2, PRODH, ATP5MC2, SDHAF4, NT5C3B, DAPP1, CBLN2, KCNJ16, USH2A, NRP2, ARHGAP42, CHODL, FOXN3, JARID2, NEK10, RGPD4, TRIM32, WWC1, DSCAM, DMKN, TRHDE, STEAP3, GALNT17, COX15, PTGR3, OPCML, CREB1, ENDOU, GREM1, CLXN, LRATD2, NEUROD6, MGAT5, ZIC5, BPTF, DCLK3, MAP1LC3B2, PMFBP1, CAMK1G, NPEPL1, DPH3, UGGT1, VSNL1, SORCS1, ALDOB, ADAMTS18, MAP3K7, SLF1, BRINP2, LARGE2, IGFBP6, TENM3, FKBP4, SALL3, SNX13, PRR15, CDH5, SUGCT, DSG2, CA10, DIAPH3, PEPD, OR52I1, RGMB, KIRREL3, PTRH2, LRRN2, OR5A1, ZNF407, AMER2, CBR4, CALCOCO1, CCDC92, IRX1, INO80D, SNTG1, MGST2, MSI2, TMX3, THRB, CTSO, PALLD, CHAC2, EPHB6, KCNU1, KIF2B, COL19A1, ZNF281, LMCD1, ZDHHC20, FECH, RALA, CRB1, TWSG1, CRYBA4, TNP1, WWOX, PCDH18, RPS20, MPPED2, ADNP, VPS13A, EGR3, ZEB1, RUVBL1, RIT2, PODXL, RPTN, IGFBP7, OR2F1, ATP13A5, TCF7L2, DHRS12, LYST, DPP10, FOXQ1, NOG, ZBTB16, NKX2-1, COL9A1, ZNF770, NDUFS5, MCTP2, STK25, CCDC70, DSG1, USP6NL, LMBRD1, TAS2R1, ATP1B3, PSMD7, CSTPP1, HACE1, KCTD16, UBE2V2, SENP8, ZC3H12A, KDM8, CLDN18, PRR5L, FAM3D, SRMS, CEP164, CBS, BHLHE23, DSC3, CPN1, GSE1, NTN1, CEP83, TARS1, USP42, B3GALT2, EXOC2, SOFU1, TANC2, CTAGE8, SOX6, MDFIC, ASB1, TUBG2, LHX1, IL5RA, SEMA3A, ARFGEF1, H2BC1, CAPN13, GNAS, FGF23, PPP1R17, SPTLC3, ZBTB38, TASP1, TBX2, NOVA1, PHACTR1, TTC14, KCNMB4, XKR4, PLCL1, TNRC6A, RASEF, ZFHX3, JAG1, RPL38, CCDC3, LYPD6, KRT4, KCNQ5, ATP5MC3, SPEF2, GHITM, PCDH7, TOP2B, CELF2, RHOBTB1, CDH11, CETN3, ADGRB3, NTF3, ARSG, GALNTL6, RXFP3, SYBU, PREP, KCNMA1, GALNT7, PXDNL, TNR, SYT4, ABCG8, TMEM260, B4GALT6, PLBD1, SLC24A5, ABCA10, NSUN6, ZNF512, S100B, DUSP6, PLA2G4A, CADPS, KIF5C, LSM14A, GPR25, HPF1, CD47, STIM2, ARPP21, MEF2C, PRIM2, ZNF618, TDO2, KCNJ2, TMEM132E, EGLN3, SEC16B, MYH1, ADRA2A, MYH4, IRX3, GATA3, ASTN2, FFAR2, LMOD2, NHLRC3, PLXNA2, PGAM5, SQOR, KLRK1, NACA2, DUSP26, SIK1, VRK1, PLCB4, SMC4, ZHX1, SMIM21, PANK3, B4GALNT3, GLCCI1, CXCR4, NOAZFP, EYA1, EEFSEC, ZNHIT3, EML6, TGM3, POU3F3, ANXA10, FAM8A1, ARHGAP45, G6PC3, TAFA2, MBD2, TLL1, DDX18, OLFM4, POLR2E, SLC45A1, FANCL, IGSF11, JCAD, MMADHC, BAMBI, HNMT, DNAH10, CHD1, CHN2, MSC, GALR1, ZNF438, SATB1, CLCN1, H3C8, CEBPD, ADAMTS16, NNMT, PIP4K2B, OR52B4, STXBP6, GMDS, INTS12, TCIM, NOCT, MYOM2, BICDL1, ZFHX4, CLSTN2, HMGXB4, CNTNAP5, MAST2, MEOX2, OR51E1, NKPD1, ZMYM2, EVA1A, ZDHHC6, FBXL14, NRG3, SENP5, TBX3, BCL11A, QKI, HOXC13, DBF4B, SNX11, CRTAC1, GPR26, PLAAT1, GPR42, REEP3, G2E3, AGA, DUOXA2, LRTM2, LMO4, USP7, KRR1, CDHR3, KIF1A, LRP2BP, GRIA2, SPATA19, MED30, RNF20, SALL1, LHCGR, SMAD1, HS3ST2, ARID2, CDC42EP4, TOX3, ABRA, DDX60, ZMIZ1, FOXC1, AHNAK, UNC5D, PARD3B, PCARE, SDK2, SLC39A11, WRN, BUD13, GRIN2B, EDAR, MANSC1, TBCB, UBE3D, NXPH1, ADGRA3, PCDH8, HPGD, NPBWR1, ACRV1, KIF4B, METTL14, SLC14A2, RNF17, CRYGB, SOX21, SPACA3, SLC5A10, USP14, SOX17, AGAP1, TFCP2L1, ANP32A, ATP8B1, TCF4, DYNC2I1, TLE3, ANKRD11, EZH1, NMNAT3, HS3ST1, KCTD3, KCNC2, RAG2, IL38, ARHGAP12, RAD23B, PRKCQ, EPC1, DPP6, DPH6, CHST8, CDH4, AADAT, BID, ESPL1, PHF3, CAAP1, STAT3, BCL11B, SLC38A2, CALM1, HOXC6, DCP1B, LDLRAD4, PITX1, KRT3, GRM7, CRISP1, EFNB2, TFAP2C, HOXC4, FLII, RPUSD4, PCDH9, SMYD3, PPP3R2, EPB41L5, ABCC12, VEGFC, TDRD3, CEP44, ETV1, ERLIN2, SOX9, MAP3K19, SPOCK3, ARRDC3, B3GAT2, TYW2, AUTS2, SMIM23
Column: NIHMS951957-supplement-2.xls-Orca-Gene1

Genes (702): NUF2, ITPRIP, KIRREL3, DPH6, NCAM1, CAPS2, CASP2, VIPR2, MAML3, KRT75, MYH13, PLEKHH3, AKAP10, NOVA1, TRIM32, ANXA10, G2E3, NUP58, RARB, CHEK1, MARCHF10, FGL2, GPATCH2, R3HCC1L, TRPA1, ATP8A1, TPH2, MRPL19, KCNB2, PALLD, CHST13, CRYGA, FOXO1, PRKD1, SPACA7, RGMA, FTO, HEBP2, INO80D, NPNT, LYST, TPRA1, PTPN4, CHL1, AQR, CTSO, EFCAB10, RPL38, KHDC1, SNX18, DAOA, KCNH5, TTR, UNC5D, ABCC4, RND3, GOLGA3, PSAT1, RANBP2, PRKCA, NDFIP2, KIF4B, ZMAT4, S100B, CEP112, PRSS1, DHX29, C10orf105, ANGPT1, RBM38, ACP6, OLFM4, BTBD9, SMC2, CEP83, CPVL, GPC6, PIK3R3, ESRRG, ARMC1, ABHD16B, CLYBL, IFT54, CSGALNACT1, MTMR6, ETV6, THSD4, HELZ2, POFUT3, ZNF703, ADIPOR2, ATP6V0A2, DSP, TPK1, RNF150, SOX14, WASL, SEC22A, RAB27B, RC3H1, HIVEP2, KCTD3, ADCK1, LARGE1, PLET1, SLC30A9, ISX, TFCP2L1, AUTS2, PHKB, LMBRD1, KMT2C, ATF7IP, INSC, IRX1, PEBP4, KCNU1, ZMYM2, U2AF1, SPRING1, RIF1, PXMP2, CBR4, EGLN3, DUSP16, EML6, ELF2, SVIL, THOC1, SRPRA, TENM2, XRCC5, FGF6, UACA, TMEM163, KIF5C, ZYX, DGCR6, WAC, DUOXA1, SDHAF4, ARHGAP45, KRT79, PEPD, ISM1, ICA1, DENND1B, CXCR4, AGA, GPR85, TGFB2, TRAM1, DSG3, SETBP1, DCTD, SNX19, LLGL1, CALCOCO1, EIF4E3, YBX3, ZFPM2, NPEPL1, LRPPRC, ALK, DCLK3, TSHZ1, CHST8, TSHZ3, BMP7, PHLDA1, ICOS, FZD2, TRAPPC8, FNIP2, MTPAP, DLX6, PAPPA2, CSPP1, PEX2, SLC38A4, SLC61A1, ATP13A5, CTDP1, MINDY3, NXPE2, KIF2B, BMP6, GOLGA4, SMC6, KLF7, KRTDAP, TMEM65, NR5A2, ASTN2, GALNT4, CREB5, KCNH8, DDX18, DHX15, MYH1, JAZF1, CRPPA, ST18, CCDC182, CACNA1G, IRX5, PPP1R37, SMOC1, CUL4A, CIRSR, CLSTN2, THRB, PPP1R13B, PRPSAP2, MYT1L, SP3, DYRK4, KCTD15, ERC1, BTG3, AATF, TEX29, EMP1, HS6ST3, CASS4, GPR39, SCGB1A1, POU6F2, PKNOX2, SH3RF1, DDX10, BCAT1, MYH2, MSI2, CAMK1G, LYN, SGCG, SEMA3A, ANKRD12, MGMT, NUP160, HRNR, NMNAT3, UTP18, MARCHF6, SPCS3, MDFIC, NEDD4L, SLIT3, NOL11, HOXC8, H2BC1, TCF4, ACTL7B, ACYP2, FGF18, FARP2, EN1, PIK3C3, RPLP1, FAM234B, PLCL2, SCAF11, GAS7, HTR3A, MYH3, STX8, EPC2, RB1CC1, GALNT14, ADGRB3, BUD13, ZEB1, ATG101, RCOR3, STOML3, KATNBL1, CADM1, FOXD2, LIN52, ENTPD7, COL9A1, KCNQ5, OTUD4, ASIC2, KIF5B, RPS6KA5, GJB4, PRLR, PLXNA4, KIF26B, SLC7A11, PHF21A, GALR1, NEUROD6, GPAM, DRGX, SKAP1, TNS1, LDLRAD3, LYZL1, CPE, DCP1B, RP1, NRG1, ST3GAL4, ATP7B, ZNF365, EPHA6, TYW2, IFT43, SEC24D, TMEM26, OGFRL1, OR51D1, CACNA1C, BUB3, PAPOLA, BBX, IKZF1, FAM20A, KLRD1, RNF20, ITGB1, FAM174A, OMA1, INSIG2, TMEM125, SPECC1, MYL2, GRTP1, SYNPR, GRIN2B, SATB2, TDRD3, WDR43, TRAPPC10, RALB, C1orf94, EEFSEC, RAPGEF4, PPP3R2, ZFHX3, PRPSAP1, CTNNAL1, PTPRB, SPTBN1, PLXNA2, KLHL10, PFKP, MAP2K6, MGST2, MICU2, TMEM38B, ABCA7, TNN, EDN1, MLPH, RALA, OPN1SW, TPBG, NPIPB4, KRT4, SLC16A6, PCDHGB1, CDH11, NECAB1, H2AC1, CHD9, SMAP1, SND1, PSMD12, WWOX, CPAP, NUP153, NEK1, COL19A1, FSHR, MACROH2A1, FBXO11, BDH1, ACADSB, GJA3, MYO19, LRRC3B, ABCA5, SEC16B, TMEM101, NOCT, PCMTD1, SFMBT2, EFCAB11, FAXC, SYT4, BRINP2, SGCD, MKI67, FOXQ1, MON2, ARB2A, HMG20A, PPP1R17, EPC1, MRM1, SLCO3A1, PHF12, DPP8, PRMT8, RSU1, ZFP64, MTTP, NTM, BAMBI, MGAT5, CHCHD6, MARK1, PPARG, KSR2, GFRA1, ZNF189, PLCB1, FEZF1, CYTH3, GFRA2, MBNL2, TNS2, BCAS3, CORO2B, ZNF438, SLC39A11, SEMA6D, C8A, RIMS1, ULK2, EBF3, GLRB, ST6GAL2, THSD7B, DNAJC11, PCCA, CHD1, PSMB11, ARHGAP12, EXOC2, TATDN1, OR2A1, DNAJB8, AQP12A, SOX9, IRX3, PLXNC1, TAOK2, JPH3, TNNI3K, C11orf87, DEFB112, STAC, L3MBTL1, SMAD2, CCDC39, PAX3, ZNF778, CAMSAP2, DAB1, GRIK3, SAP130, PELI2, SDK2, HCRTR2, C3orf80, DRD2, PALM, CELF2, OLA1, EDEM1, APCDD1L, RIT2, CBLN2, MYCN, SPACA3, SOX1, HS3ST4, B9D1, PAX2, AHR, RBBP6, UBE2V2, PTGR3, CRYAA, USH2A, XKR9, TARS3, RRAGC, RERE, PCP4, GALNT1, SRRM4, LMO4, ZNF18, TERF2IP, TNFAIP3, GASK1B, OR52E4, TRAPPC11, PARD3B, TENM3, MTFR1, ARL5B, NPIPB5, STK35, GRIN3A, IVL, PCDH20, ATPSCKMT, CLXN, MICAL3, PXYLP1, USP39, ANTXR2, MRPL15, PRDM1, HLX, GRIN2A, NRP2, MYLK4, NTN1, GALNT15, ACTR3, MAF, FOXB2, AKIRIN1, MPP7, DIP2A, NSD3, ERLIN1, TSHZ2, SRRM1, BRIP1, NDST4, OPCML, ZBTB16, GRM7, GPATCH2L, TUBG2, FKBP1C, GUCY1A1, KARS1, C1QL3, DSCAML1, NCKAP5, CLDN22, ICMT, BCL11A, NPAS3, ZNF462, CCL2, PDGFC, CDH26, CRYGB, TFDP2, ATP13A4, SLC17A9, SBSN, EBAG9, BCAS4, CAMTA1, GCKR, HAND2, TMEM63C, MIMS1, ATP9B, CTAGE6, IL36RN, C1QL2, KCNMB2, DNAH10, ZNF516, CCNT2, RGS6, WIPI1, KRT6C, PDGFRB, ARFGAP2, LYPD6B, TINAG, GALNTL6, CHD7, CAVIN1, RPL23, FSTL1, DCT, TRIB1, PAX8, GBX2, DARS1, GMDS, NINJ2, KHDRBS1, NR1D2, SPOCK3, AP5M1, RNF144B, TOX3, MAP3K20, RASA3, TBC1D31, XPO4, CD83, PTPRM, MN1, RPS24, ADARB2, SLC30A10, KCNA5, SEMA3D, KIAA0513, PURG, TIMD4, PLPP3, RBM43, SPATA19, CCL1, LRBA, PRKDC, SLC45A2, CHST9, AGAP1, IGSF9B, SMUG1, PRDM2, YTHDF3, SYCE1L, NTF3, SNX25, RAB35, CLTC, CA10, TMTC4, CETN3, CAMK1D, PTER, FOS, WDFY2, NPR3, R3HDM1, FGGY, NRSN1, CNBP, NAA15, VTI1A, ARRDC4, PAXIP1, CNTN4, MKX, MTUS2, HACD1, CACNB2, AMBP, FOXP2, PCTP, CLASP1, NCBP2, GLRA3, GSG1, SCG5, SATB1, CPO, INHBB, CACNG1, DCDC1, ARPP21, PAPPA, SYNRG, MKNK1, GRXCR1, SEC61A1, COL9A3, SMIM21, NLE1, NID1, SCUBE1, SLC30A8, UGT2A2, FAM110B, TOP2B, SMC1B, ADAM23, ONECUT2, RBM26, CLCN3, NFASC, CALN1, EIF3H, GLCCI1, SRCIN1, NEGR1, ZNF407, BBS9, FOXP1, TXNL1, HS6ST1, HOXC13
Column: NIHMS951957-supplement-2.xls-Orca-Gene2

Paper: PMC6294302 (part 4 of 5)
